Gene lists read by software from the paper's tables and supplementary files (Rummagene). Names were converted to human gene symbols, whatever the organism studied; row order is not kept.

Genes (273): BAK1, PTPRK, SNCA, NME8, BECN1, TRAP1, NET1, MMP14, FKBP1B, IDH1, MYEF2, SIRPA, GPX2, CYP2E1, NUDT1, UBQLN1, PTPRN, COA8, ECT2, PNPT1, STK25, NOL3, PRKN, CRYAB, PJVK, ANXA1, FUT8, GSTP1, GSKIP, BNIP3, SLC23A2, SGK2, MGMT, DHCR24, GPX8, ALDH3B1, STX2, OSER1, P4HB, HNRNPM, EZH2, TP53INP1, SRXN1, ERCC3, SLC8A1, ABCC1, RGS14, HMOX1, CD38, NME5, SP1, STOX1, HDAC2, PKD2, SCARA3, APOA4, SRC, MT-ND3, KLF2, DHFR, IL18BP, EGFR, RAD52, STC2, CHD6, APEX1, EDNRA, IL1A, S100A7, PCNA, MT3, HBA1, CYB5B, NUDT2, GLRX2, BMP7, SOD3, RWDD1, PPIF, ERCC1, ETFDH, GPX5, SELENOK, CHCHD2, HYAL2, EPAS1, NOX1, AGAP3, PPP1R15B, TXNIP, SIRT1, FZD1, SLC1A1, PDE8A, APOD, HTRA2, HSPB1, CYP1B1, SELENOP, MICB, ABCD1, SPHK1, ERO1A, C19orf12, GSS, CCS, MMP9, CRYGD, STK26, AKR1C3, GPR37, MT-CO1, AIFM1, RACK1, ETV5, HBA2, CD36, RPS3, CAPN2, PDGFRB, RRM2B, DUOX2, PPARGC1A, PTK2B, MAP1LC3A, NR4A2, APP, NQO1, MPO, GPR37L1, FOXO3, KDM6B, SLC4A11, PYCR2, BAG5, OGG1, ACOX2, TLDC2, LIAS, PRKRA, PRDX3, SFPQ, LANCL1, MTF1, FANCD2, PDK2, INS, SETX, FER, KEAP1, CTNNB1, GPX7, MET, ADNP2, SIGMAR1, IL10, ARL6IP5, HYAL1, GPX4, MMP3, DAPK1, ADAM9, ALAD, GGT7, FYN, FANCC, PDK1, PXN, PNPLA8, ROMO1, MELK, SESN1, GJB2, PDGFRA, MSRB2, STAU2, RBPMS, ENDOG, DHRS2, FOXO1, NFE2L1, MT-ND5, SLC25A24, AIF1, MPV17, WNT16, RIPK1, MT-ND6, PARP1, PENK, ATOX1, PYCR1, EIF2S1, NDUFB4, HSPA1A, SOD1, MAP3K5, NOS3, ATRN, GSR, PAWR, AQP1, ANGPTL7, VNN1, GCLC, VKORC1L1, FBLN5, OXSR1, MSRA, SOD2, SIRT2, PAGE4, MACROH2A1, HSF1, NONO, IL6, ZNF622, CAMKK2, TOR1A, TLR6, STK24, ABCB11, NCF1, PRDX1, JUN, SESN3, ATF4, ATP2A2, CLN8, HMOX2, HSPA1B, EDN1, CAT, HIF1A, PINK1, NDUFS2, ZNF580, NDUFS8, GPX1, GPX3, CASP3, ERN1, RCAN1, HDAC6, EPX, GCLM, AKT1, JAK2, FOS, PRDX4, SDC1, REST, PLA2R1, SESN2, HGF, AIFM2, HBB, MGST1, ATP13A2, PDLIM1, CDK1, PAX2, APOE, NDUFA6, RBX1, TXNRD2, TRPA1, MMP2, LONP1, FABP1, NAPRT, PRDX6, HP
Column: aging-16-205499-s001.xlsx-Sheet1-Supplementary_Table_1_The_OS-related_genes_from_GeneCards_database

Genes (43): FOS, FYN, HBA2, MMP14, ROMO1, JUN, ATP13A2, ERO1A, EZH2, HMOX1, IL6, RBPMS, CRYAB, CYP1B1, AQP1, SELENOP, NR4A2, STX2, EDNRA, SPHK1, SLC4A11, PCNA, MELK, ACOX2, FANCD2, DHCR24, FBLN5, MMP9, KLF2, P4HB, ECT2, RCAN1, HBB, S100A7, PDGFRA, PRDX4, CDK1, PYCR1, NUDT1, SLC8A1, KDM6B, SOD3, MICB
Column: aging-16-205499-s002.pdf-0-gene

Paper: PMC10911378
